Paper: PMC11823055
Gene lists read by software from the paper's tables and supplementary files (Rummagene). Names were converted to human gene symbols, whatever the organism studied; row order is not kept.

Column: kxae021_supplementary_data.pdf-34-Unnamed_0
Genes (15): CCBE1 CHRNA5 CREB1 DDX51 FKBP14 KCNH6 PCLAF PPID TP53BP2 USP49 XTBD1 ZMAT3 ZNF394 ZNF682 ZNF738

Column: kxae021_supplementary_data.pdf-34-Unnamed_3
Genes (14): BLZF1 CCBE1 CHRNA5 CREB1 KCNH6 MCF2L2 NDUFV3 PCLAF PPID SNRNP48 TP53BP2 XTBD1 ZMAT3 ZNF266

Column: kxae021_supplementary_data.pdf-34-stimulated
Genes (12): CCBE1 CHRNA5 CREB1 KCNH6 MCF2L2 NDUFV3 PCLAF SNRNP48 TP53BP2 XTBD1 ZMAT3 ZNF266

Column: kxae021_supplementary_data.pdf-35-Unnamed_0
Genes (10): CHRNA5 CREB1 NDUFV3 SEMA3E TMEM106A TNFSF14 TP53BP2 TRIM34 ZBTB35 ZMAT3

Column: kxae021_supplementary_data.pdf-35-LYZ
Genes (12): C19orf12 CHRNA5 CREB1 KCNH6 NDUFV3 SEMA3E TMEM106A TNFSF14 TP53BP2 TRIM34 ZBTB35 ZMAT3

Column: kxae021_supplementary_data.pdf-35-Unnamed_8
Genes (14): BLZF1 CCBE1 CHRNA5 HNRNPU LRRFIP1 LYZ NDUFV3 PCLAF QRFPR SEMA3E TMEM106A TRIM34 USP49 XTBD1

Column: kxae021_supplementary_data.pdf-35-CREB1
Genes (11): CCBE1 CHRNA5 LRRFIP1 NDUFV3 PCLAF QRFPR SEMA3E TMEM106A TRIM34 USP49 XTBD1

Column: kxae021_supplementary_data.pdf-36-Unnamed_0
Genes (7): CREB1 KCNH6 NDUFV3 PCLAF SEMA3E TP53BP2 ZNF69

Column: kxae021_supplementary_data.pdf-36-LYZ
Genes (6): CHRNA5 CREB1 KCNH6 PCLAF SEMA3E TP53BP2

Column: kxae021_supplementary_data.pdf-36-Unnamed_4
Genes (5): KCNH6 PPID TAF15 TP53BP2 USP49

Column: kxae021_supplementary_data.pdf-36-Unnamed_8
Genes (16): AIRE BLZF1 CCBE1 CHRNA5 DDX51 FKBP14 KCNH6 LRRFIP1 LYZ PCLAF RAB27A SEMA3E XTBD1 ZMAT3 ZNF394 ZNF430

Column: kxae021_supplementary_data.pdf-36-CREB1
Genes (11): AIRE CCBE1 CHRNA5 KCNH6 PCLAF RAB27A SEMA3E XTBD1 ZMAT3 ZNF394 ZNF430
